Source: Rummagene, which extracts columns of genes from supplementary tables. Genes are given as human symbols even where the study used another organism, and not in the table's order.

Genes (23): RIT1 LZTR1 HRAS PTPN11 USP9X MAP2K2 SHOC2 RRAS NF1 FLT3 MAP2K1 NRAS SPRED2 SOS1 RASA1 RAF1 CBL KRAS SOS2 RRAS2 BRAF SPRED1 MRAS
Column: HEM3-10-e70529-s001.xlsx-TS7_Cell_lines-Cell_Lines_-_RAS_MAPK_mutations

Paper: PMC13784281
